Paper: PMC8538690
Gene lists read by software from the paper's tables and supplementary files (Rummagene). Names were converted to human gene symbols, whatever the organism studied; row order is not kept.

Column: viruses-13-02031.nxml--Gene_Name
Caption: was selected for quantitative real-time RT-PCR (qRT-PCR) analysis, where the primers are shown in **Table 1**  Primer sequences that were used for the RT-qPCRApodIFIT3bCmpk2CCL3IL1rnTRIM21DDX60TLR3CGASISG20USP18ACTIN
Genes (7): CCL3 TRIM21 TLR3 USP18 ISG20 CGAS DDX60
